Paper: PMC10230033
Gene lists read by software from the paper's tables and supplementary files (Rummagene). Names were converted to human gene symbols, whatever the organism studied; row order is not kept.

Column: fphar-14-1192210.pdf-2-Gene_name
Genes (11): ALB EGFR GAPDH HSP90AA1 IGF1 IGF1R MAP2K1 MAPK1 MMP9 PPARG SRC

Column: fphar-14-1192210.pdf-3-Targets; fphar-14-1192210.pdf-4-Targets; fphar-14-1192210.pdf-6-Gene_name; fphar-14-1192210.nxml--Targets; fphar-14-1192210.nxml--Gene_name
Caption: (Figure 9B). Some details of the mutations in the core target genes are shown (**Table 6**)  Detailed information about mutations on core target genesSRCALBMMP9HSP90AA1IGF1EGFRMAPK1MAP2K1IGF1RPPARG
Genes (10): ALB EGFR HSP90AA1 IGF1 IGF1R MAP2K1 MAPK1 MMP9 PPARG SRC

Column: Table3.xlsx-Intersection_of_targets-ADH1B
Caption: Click here for additional data file
Genes (50): ALB ALDH2 AURKA BMP2 CHEK1 CYP2C9 DHFR DPEP1 EGFR EPHB4 ESR1 FGFR2 FOLH1 GSK3B GSTM1 GSTP1 HSP90AA1 IGF1 IGF1R IL2 JAK2 KDR KIT LGALS3 MAP2K1 MAPK1 MAPK14 MAPK8 MDM2 MET MMP2 MMP3 MMP9 NQO1 NR1I2 NR3C2 PARP1 PIK3CG PLA2G2A PPARD PPARG RARB SOD2 SRC STS SULT2B1 TGFBR1 TYMS VDR XIAP

Column: Table2.xlsx-CRC-related_targets-DisGeNET_Criteria_for_screening_data_Score_gda_0_1
Caption: Click here for additional data file
Genes (1109): ABCA1 ABCA10 ABCA12 ABCA13 ABCA3 ABCA4 ABCA5 ABCA6 ABCA8 ABCA9 ABCB1 ABCB10 ABCB11 ABCB4 ABCB5 ABCB6 ABCC1 ABCC2 ABCC3 ABCC4 ABCC5 ABCC6 ABCC8 ABCD2 ABCD3 ABCD4 ABCE1 ABCG1 ABCG2 ACACA ACAD8 ACAP1 ACE ACIN1 ACKR3 ACOXL ACSL4 ACSL5 ACTB ACTL9 ACTR1B ACTRT3 ADAM19 ADAM29 ADAMTS15 ADAMTS18 ADAMTSL3 ADARB2 ADCY8 ADH1B ADIPOQ ADIPOR1 ADORA1 ADORA3 AGER AGTPBP1 AHSA1 AIMP2 AKAP12 AKAP3 AKAP6 AKAP9 AKR1B10 AKT1 ALB ALDH1A1 ALDH1L1 ALDH2 ALK ALOX15 AMACR AMDHD2 AMER2 AMPD1 AMTN ANAPC4 ANK2 ANP32A APC APC2 APEX1 APOB ARAP3 AREG ARFGEF1 ARHGAP24 ARHGEF1 ARHGEF10L ARID1A ARNT ASAP3 ASCL2 ATAD1 ATF1 ATG5 ATM ATP11C ATP6V1E1 ATP7B ATXN2 AURKA AXIN2 B4GALNT2 B9D2 BAALC BAAT BABAM1 BAX BCAS2 BCL10 BCL11B BCL2 BECN1 BICC1 BIRC5 BMI1 BMP2 BMP4 BMP5 BMP6 BMPR1A BOC BOLL BPIFB2 BRAF BRCA1 BRCA2 BRF1 BRINP1 BRIP1 BTBD9 BUB1 BUB1B C12orf76 C1orf21 C8orf34 CABLES1 CABLES2 CABYR CACNB1 CACNB2 CACUL1 CAD CALCOCO2 CALR CAMSAP2 CAPN10 CAPN6 CASP8 CASR CATSPERT CBFA2T3 CBLL2 CBLN2 CBX5 CCAR1 CCDC62 CCDC93 CCDC9B CCK CCL2 CCL20 CCNB3 CCND1 CCND2 CD109 CD226 CD24 CD248 CD274 CD276 CD300E CD34 CD44 CD46 CD59 CD68 CD9 CD93 CDC14A CDC42 CDH1 CDH22 CDH3 CDH5 CDH7 CDK1 CDK4 CDK8 CDKL5 CDKN1A CDKN1B CDKN2A CDO1 CDX1 CDX2 CEACAM3 CEACAM5 CEACAM7 CENPH CFAP44 CFAP77 CFTR CHD1 CHD5 CHEK1 CHEK2 CHL1 CHPT1 CHRDL2 CHST8 CIB1 CINP CLDN1 CLDN7 CLEC3A CLOCK CLSTN2 CLSTN3 CLU CNKSR2 CNPPD1 CNTN1 CNTN4 COL11A2 COL2A1 COL3A1 COL4A2 COL4A6 COL7A1 COMMD3-BMI1 CORO1B CORO2B COX8A CPAMD8 CPE CPO CRK CRP CRTC3 CSE1L CSF2 CSMD3 CSNK1A1L CSRNP3 CTBP1 CTLA4 CTNNB1 CTNND2 CTSH CUBN CUX1 CXCL1 CXCL12 CXCL8 CXCR4 CYB5D2 CYP17A1 CYP1A1 CYP1A2 CYP1B1 CYP24A1 CYP2A6 CYP2C9 CYP2E1 CYREN DACT1 DCBLD1 DCC DCHS1 DCLK1 DCTN6 DDIT3 DDX53 DEFA4 DENND5B DHDDS DHFR DHRS2 DIP2B DIP2C DLC1 DLD DLG3 DMD DMKN DMRTA1 DNAH3 DNAH8 DNALI1 DNASE1L3 DNMT1 DNMT3B DOCK3 DONSON DPAGT1 DPEP1 DPYD DPYSL2 DRC8 DRG1 DSCAML1 DSEL DSTN DUSP21 E2F1 ECT2L EDA EDN1 EDRF1 EFEMP1 EFS EGF EGFR EIF3H EIF4ENIF1 EIF4G1 ELOA2 ELOVL5 EML2 EP300 EPAS1 EPCAM EPHA1 EPHA2 EPHA3 EPHA5 EPHA7 EPHB2 EPHB4 EPHB6 ERAP1 ERBB2 ERBB3 ERCC1 ERCC2 ERCC5 ERCC6 EREG ERGIC3 ERI2 ERICH1 ESR1 ESR2 ETAA1 ETFDH ETS1 ETV1 ETV6 EVC2 EVL EXO1 EXOC4 EYA4 EZH2 EZR F3 F5 FADS1 FADS2 FAM110B FAM193A FANCC FANCE FANCG FAP FASN FAT1 FBLN2 FBN2 FBXL2 FBXO30 FBXW7 FCGR3A FCN1 FCN2 FEN1 FERD3L FGF2 FGFR2 FGFR3 FGFR4 FHIT FHL3 FKBP5 FLCN FLNC FLT1 FLT4 FMN1 FN1 FOLH1 FOS FOSB FOXH1 FOXL2 FOXM1 FOXO3 FOXP3 FPGS FRMPD2 FRY FSBP FSCN1 FSD1 FSD1L FSTL5 FZD4 GABPA GABPB1 GABRA6 GALNS GALNT12 GAPDH GARRE1 GAST GATA3 GATA4 GATA5 GDAP1L1 GDE1 GDF15 GFI1B GGH GHRHR GJD4 GLI1 GLI3 GMCL2 GNAS GNB4 GNB5 GNG12 GPATCH1 GPNMB GPR143 GPR87 GPX4 GRAP2 GREM1 GRID1 GRID2 GRIK3 GRIN2A GRM1 GSE1 GSK3B GSTK1 GSTM1 GSTM2 GSTM3 GSTP1 GSTT1 GTF2B GUCY1A2 GUCY2C H1-4 H1-5 H2BC14 HAPLN1 HAT1 HDC HERC2 HES1 HFE HGF HHIP HIF1A HIVEP3 HK3 HLA-A HLA-B HLA-F HMGA2 HMGB1 HNF1B HNF4A HOXC9 HOXD1 HOXD9 HPGD HPGDS HPS3 HR HRAS HRH1 HSP90AA1 HSPA12A HSPA4 HSPA5 HSPB1 HSPB2 HSPB3 HSPH1 HTR3C HTR5A ICAM1 ICAM5 IDH1 IFI27 IFNA1 IFNA2 IFNG IGF1 IGF1R IGF2 IGFBP3 IGFBP7 IGSF21 IL10 IL17A IL17F IL1A IL1B IL2 IL22 IL23A IL33 IL4 IL6 IL6ST ING4 INTS13 IQUB IRS1 IRS4 ISLR ITGB1 ITPRID1 JAG1 JAK2 JAKMIP1 JAKMIP2 JPH3 JUN JUNB JUND KALRN KCNA10 KCNB2 KCND3 KCNH1 KCNH4 KCNIP4 KCNQ5 KDF1 KDM2A KDM6A KDR KISS1 KIT KL KLF2 KLF4 KLF5 KLHL27 KMT2C KRAS KRT20 KRT73 KRT8 KRTAP10-8 L1TD1 LAMA1 LAMA5 LAMB3 LAMC1 LAS1L LDB1 LEF1 LEP LGALS3 LGR5 LGR6 LIAT1 LIFR LIG1 LIG3 LILRB1 LIMA1 LMNB2 LMO7 LONRF2 LPAR1 LPIN1 LRIG1 LRP1 LRP2 LRP6 LRRC3B LRRC4 LRRC47 LSAMP LY96 LZTS2 MACC1 MACF1 MAF MAMSTR MAP1B MAP2 MAP2K1 MAP2K7 MAPK1 MAPK14 MAPK3 MAPK8 MBD2 MCC MCF2L2 MCL1 MCM3AP MCRS1 MDM2 MET MFF MFN1 MGMT MKI67 MKRN3 MLF2 MLH1 MLH3 MMP1 MMP11 MMP2 MMP3 MMP7 MMP9 MMRN2 MPO MPRIP MPZ MRC1 MS4A5 MSH2 MSH3 MSH6 MST1 MT-CO1 MT-CO2 MT-CYB MT-ND4L MTDH MTHFD1L MTHFR MTOR MTR MTRR MTX1 MUC1 MUC2 MUC5AC MUL1 MUTYH MYC MYLK3 MYNN MYO16 MYO1B MYOT MYRF MZF1 NAMPT NANOG NAT1 NAT2 NCAPG NCDN NCR1 NDRG1 NDRG2 NDST3 NDUFA1 NEK10 NELL1 NEURL1 NF1 NFATC1 NFE2L2 NFKB1 NHS NID1 NLGN4X NLRP8 NME1 NME2 NOD2 NODAL NOS1 NOTCH1 NOTCH4 NPAP1 NPBWR2 NQO1 NR0B1 NR1I2 NR3C2 NR4A2 NRAS NRCAM NT5C NTHL1 NTN1 NTNG1 NTRK1 NUSAP1 NXN OBSCN ODAM ODC1 OGG1 OLFM2 OMA1 OR1E2 OR1J2 OSBP OTOP2 OVGP1 P2RX7 P2RY14 PAIP2 PAK1 PAK6 PAN2 PANK4 PARP1 PARP8 PAX8 PBX4 PCDH11X PCNA PCNX1 PCSK2 PDCD1 PDCD4 PDGFD PDGFRL PDILT PDZRN4 PEG3 PER1 PEX5L PGM1 PHETA1 PHIP PIGO PIGU PIK3CA PIK3CB PIK3CD PIK3CG PIK3R5 PKHD1 PKM PKNOX1 PLA2G2A PLAU PLCH1 PLEKHG6 PLK1 PLPPR2 PMM2 PMP22 PMS2 PNKD POLD1 POLD3 POLDIP2 POLE POSTN POU2AF2 POU2AF3 POU5F1 POU5F1B PPARD PPARG PPM1E PPM1F PPOX PPP1R14A PPP1R21 PPP1R2C PPP2R1B PQBP1 PREX1 PREX2 PRG2 PRIMA1 PRKCB PRKCE PRKCZ PRKD1 PRKN PRNP PROM1 PROS1 PRPF31 PRPS1 PRSS1 PSG2 PSMA2 PSMC5 PSMD9 PTEN PTGS1 PTGS2 PTP4A3 PTPRD PTPRJ PTPRN2 PTPRS PTPRT PTPRU PTTG1 PUS10 PYCARD PZP QKI RAB38 RAB5C RAC1 RAD51 RAD51B RAD54B RAF1 RALGDS RALY RARB RASAL2 RASGRF2 RASL11A RASSF1 RASSF2 RBM10 RBP3 RCN1 REEP5 REG4 RELA RELCH RET RETREG3 REV3L RHEB RHPN2 RIC3 RIPOR3 RNF182 RNF19A RNF4 RNF43 RNGTT RNPEPL1 ROS1 RPAP1 RPL6 RPS6KB1 RRM2 RTEL1 RTKN2 RTN4 RUNX1T1 RUNX2 RUNX3 S100A4 SACS SALL3 SATB1 SATB2 SBF2 SCAF8 SCG5 SCN3B SCNN1B SCNN1G SCO2 SDCBP2 SDF4 SELENBP1 SELENOP SEPTIN9 SERPINB5 SERPINE1 SESN2 SETBP1 SETD4 SF3A1 SFRP1 SFRP2 SFRP4 SFRP5 SFXN1 SGSM3 SH2B3 SH3TC1 SHANK1 SHROOM2 SIGLEC7 SIRT1 SKIC2 SLC11A2 SLC12A5 SLC12A9 SLC19A1 SLC1A7 SLC22A15 SLC22A16 SLC22A3 SLC22A9 SLC25A26 SLC29A1 SLC2A1 SLC33A1 SLC44A4 SLC60A2 SLC66A2 SLC6A18 SLCO1A2 SLCO1B3 SLCO2A1 SLCO6A1 SMAD2 SMAD3 SMAD4 SMAD6 SMAD7 SMAD9 SMR3B SMTN SMUG1 SNAI1 SNRNP200 SNRPB2 SNX8 SOD2 SORL1 SOX17 SOX2 SOX9 SPACA7 SPAG17 SPARC SPHK1 SPIN3 SPNS3 SPP1 SPSB2 SPTBN2 SRC SRSF6 SST ST8SIA4 STAM STARD8 STAT1 STAT3 STK11 STK32C STRAP STS SULT2B1 SYMPK SYNE1 SYT9 TANC1 TBC1D9 TBX1 TBX22 TBX3 TCERG1L TCF3 TCF4 TCF7L2 TCN2 TCOF1 TDP2 TENM1 TERT TET2 TFEB TFEC TFF3 TFG TFPI2 TFRC TGFB1 TGFBR1 TGFBR2 TGM2 TIAM1 TICAM2 TIMP1 TIMP2 TIMP3 TK1 TLR2 TLR4 TLR9 TMBIM1 TMED7 TMED7-TICAM2 TMEM140 TMEM164 TMEM238L TMEM258 TMTC1 TNF TNFRSF9 TNFSF10 TNFSF13 TNKS TNNI3K TNS1 TNS3 TNS4 TOMM40L TOP1 TOX2 TP53 TP63 TP73 TPX2 TRAF3IP3 TRAP1 TRIM28 TRPC6 TRPM7 TSKS TSPEAR TTC22 TTLL10 TTLL3 TUBA1C TUBB2A TWIST1 TXN TXNRD1 TYMP TYMS UGT1A1 UGT1A7 UGT3A2 UHRF2 UMPS UNC13B UNG UQCRC2 USHBP1 UTP23 VDR VEGFA VEGFC VIM VPS13A VPS18 VRTN VSTM4 VTI1A VWA2 WAC WDR49 WIF1 WNK1 WNT16 WNT5A WNT8B WRN WWOX XAF1 XIAP XPC XRCC1 XRCC3 YAP1 ZBTB20 ZBTB8B ZDHHC2 ZDHHC7 ZEB1 ZEB2 ZFP36L2 ZHX2 ZKSCAN3 ZMIZ1 ZMYM4 ZNF155 ZNF217 ZNF232 ZNF292 ZNF385D ZNF43 ZNF432 ZNF442 ZNF471 ZNF480 ZNF540 ZNF560 ZNF569 ZNF572 ZNF624 ZNF804A ZNF827 ZNHIT1 ZNHIT6 ZNRD2 ZSCAN16 ZSCAN5A ZZZ3

Column: Table2.xlsx-CRC-related_targets-Genecards_Criteria_for_screening_data_Relevance_score_35
Caption: Click here for additional data file
Genes (51): AKT1 APC ATM AXIN2 BAX BMPR1A BRAF BRCA1 BRCA2 BRIP1 BUB1B CCND1 CDH1 CDKN2A CHEK2 CTNNB1 EGFR EP300 EPCAM ERBB2 ERBB3 FBXW7 FGFR2 FGFR3 FLCN HRAS IGF2 JAK2 KIT KRAS MET MLH1 MLH3 MSH2 MSH6 MUTYH MYC NRAS PIK3CA PMS2 POLD1 POLE PPARG PTEN RET SMAD4 SRC STK11 TERT TGFBR2 TP53

Column: Table2.xlsx-The_target_after_de-duplication-ABCA1
Caption: Click here for additional data file
Genes (1108): ABCA10 ABCA12 ABCA13 ABCA3 ABCA4 ABCA5 ABCA6 ABCA8 ABCA9 ABCB1 ABCB10 ABCB11 ABCB4 ABCB5 ABCB6 ABCC1 ABCC2 ABCC3 ABCC4 ABCC5 ABCC6 ABCC8 ABCD2 ABCD3 ABCD4 ABCE1 ABCG1 ABCG2 ACACA ACAD8 ACAP1 ACE ACIN1 ACKR3 ACOXL ACSL4 ACSL5 ACTB ACTL9 ACTR1B ACTRT3 ADAM19 ADAM29 ADAMTS15 ADAMTS18 ADAMTSL3 ADARB2 ADCY8 ADH1B ADIPOQ ADIPOR1 ADORA1 ADORA3 AGER AGTPBP1 AHSA1 AIMP2 AKAP12 AKAP3 AKAP6 AKAP9 AKR1B10 AKT1 ALB ALDH1A1 ALDH1L1 ALDH2 ALK ALOX15 AMACR AMDHD2 AMER2 AMPD1 AMTN ANAPC4 ANK2 ANP32A APC APC2 APEX1 APOB ARAP3 AREG ARFGEF1 ARHGAP24 ARHGEF1 ARHGEF10L ARID1A ARNT ASAP3 ASCL2 ATAD1 ATF1 ATG5 ATM ATP11C ATP6V1E1 ATP7B ATXN2 AURKA AXIN2 B4GALNT2 B9D2 BAALC BAAT BABAM1 BAX BCAS2 BCL10 BCL11B BCL2 BECN1 BICC1 BIRC5 BMI1 BMP2 BMP4 BMP5 BMP6 BMPR1A BOC BOLL BPIFB2 BRAF BRCA1 BRCA2 BRF1 BRINP1 BRIP1 BTBD9 BUB1 BUB1B C12orf76 C1orf21 C8orf34 CABLES1 CABLES2 CABYR CACNB1 CACNB2 CACUL1 CAD CALCOCO2 CALR CAMSAP2 CAPN10 CAPN6 CASP8 CASR CATSPERT CBFA2T3 CBLL2 CBLN2 CBX5 CCAR1 CCDC62 CCDC93 CCDC9B CCK CCL2 CCL20 CCNB3 CCND1 CCND2 CD109 CD226 CD24 CD248 CD274 CD276 CD300E CD34 CD44 CD46 CD59 CD68 CD9 CD93 CDC14A CDC42 CDH1 CDH22 CDH3 CDH5 CDH7 CDK1 CDK4 CDK8 CDKL5 CDKN1A CDKN1B CDKN2A CDO1 CDX1 CDX2 CEACAM3 CEACAM5 CEACAM7 CENPH CFAP44 CFAP77 CFTR CHD1 CHD5 CHEK1 CHEK2 CHL1 CHPT1 CHRDL2 CHST8 CIB1 CINP CLDN1 CLDN7 CLEC3A CLOCK CLSTN2 CLSTN3 CLU CNKSR2 CNPPD1 CNTN1 CNTN4 COL11A2 COL2A1 COL3A1 COL4A2 COL4A6 COL7A1 COMMD3-BMI1 CORO1B CORO2B COX8A CPAMD8 CPE CPO CRK CRP CRTC3 CSE1L CSF2 CSMD3 CSNK1A1L CSRNP3 CTBP1 CTLA4 CTNNB1 CTNND2 CTSH CUBN CUX1 CXCL1 CXCL12 CXCL8 CXCR4 CYB5D2 CYP17A1 CYP1A1 CYP1A2 CYP1B1 CYP24A1 CYP2A6 CYP2C9 CYP2E1 CYREN DACT1 DCBLD1 DCC DCHS1 DCLK1 DCTN6 DDIT3 DDX53 DEFA4 DENND5B DHDDS DHFR DHRS2 DIP2B DIP2C DLC1 DLD DLG3 DMD DMKN DMRTA1 DNAH3 DNAH8 DNALI1 DNASE1L3 DNMT1 DNMT3B DOCK3 DONSON DPAGT1 DPEP1 DPYD DPYSL2 DRC8 DRG1 DSCAML1 DSEL DSTN DUSP21 E2F1 ECT2L EDA EDN1 EDRF1 EFEMP1 EFS EGF EGFR EIF3H EIF4ENIF1 EIF4G1 ELOA2 ELOVL5 EML2 EP300 EPAS1 EPCAM EPHA1 EPHA2 EPHA3 EPHA5 EPHA7 EPHB2 EPHB4 EPHB6 ERAP1 ERBB2 ERBB3 ERCC1 ERCC2 ERCC5 ERCC6 EREG ERGIC3 ERI2 ERICH1 ESR1 ESR2 ETAA1 ETFDH ETS1 ETV1 ETV6 EVC2 EVL EXO1 EXOC4 EYA4 EZH2 EZR F3 F5 FADS1 FADS2 FAM110B FAM193A FANCC FANCE FANCG FAP FASN FAT1 FBLN2 FBN2 FBXL2 FBXO30 FBXW7 FCGR3A FCN1 FCN2 FEN1 FERD3L FGF2 FGFR2 FGFR3 FGFR4 FHIT FHL3 FKBP5 FLCN FLNC FLT1 FLT4 FMN1 FN1 FOLH1 FOS FOSB FOXH1 FOXL2 FOXM1 FOXO3 FOXP3 FPGS FRMPD2 FRY FSBP FSCN1 FSD1 FSD1L FSTL5 FZD4 GABPA GABPB1 GABRA6 GALNS GALNT12 GAPDH GARRE1 GAST GATA3 GATA4 GATA5 GDAP1L1 GDE1 GDF15 GFI1B GGH GHRHR GJD4 GLI1 GLI3 GMCL2 GNAS GNB4 GNB5 GNG12 GPATCH1 GPNMB GPR143 GPR87 GPX4 GRAP2 GREM1 GRID1 GRID2 GRIK3 GRIN2A GRM1 GSE1 GSK3B GSTK1 GSTM1 GSTM2 GSTM3 GSTP1 GSTT1 GTF2B GUCY1A2 GUCY2C H1-4 H1-5 H2BC14 HAPLN1 HAT1 HDC HERC2 HES1 HFE HGF HHIP HIF1A HIVEP3 HK3 HLA-A HLA-B HLA-F HMGA2 HMGB1 HNF1B HNF4A HOXC9 HOXD1 HOXD9 HPGD HPGDS HPS3 HR HRAS HRH1 HSP90AA1 HSPA12A HSPA4 HSPA5 HSPB1 HSPB2 HSPB3 HSPH1 HTR3C HTR5A ICAM1 ICAM5 IDH1 IFI27 IFNA1 IFNA2 IFNG IGF1 IGF1R IGF2 IGFBP3 IGFBP7 IGSF21 IL10 IL17A IL17F IL1A IL1B IL2 IL22 IL23A IL33 IL4 IL6 IL6ST ING4 INTS13 IQUB IRS1 IRS4 ISLR ITGB1 ITPRID1 JAG1 JAK2 JAKMIP1 JAKMIP2 JPH3 JUN JUNB JUND KALRN KCNA10 KCNB2 KCND3 KCNH1 KCNH4 KCNIP4 KCNQ5 KDF1 KDM2A KDM6A KDR KISS1 KIT KL KLF2 KLF4 KLF5 KLHL27 KMT2C KRAS KRT20 KRT73 KRT8 KRTAP10-8 L1TD1 LAMA1 LAMA5 LAMB3 LAMC1 LAS1L LDB1 LEF1 LEP LGALS3 LGR5 LGR6 LIAT1 LIFR LIG1 LIG3 LILRB1 LIMA1 LMNB2 LMO7 LONRF2 LPAR1 LPIN1 LRIG1 LRP1 LRP2 LRP6 LRRC3B LRRC4 LRRC47 LSAMP LY96 LZTS2 MACC1 MACF1 MAF MAMSTR MAP1B MAP2 MAP2K1 MAP2K7 MAPK1 MAPK14 MAPK3 MAPK8 MBD2 MCC MCF2L2 MCL1 MCM3AP MCRS1 MDM2 MET MFF MFN1 MGMT MKI67 MKRN3 MLF2 MLH1 MLH3 MMP1 MMP11 MMP2 MMP3 MMP7 MMP9 MMRN2 MPO MPRIP MPZ MRC1 MS4A5 MSH2 MSH3 MSH6 MST1 MT-CO1 MT-CO2 MT-CYB MT-ND4L MTDH MTHFD1L MTHFR MTOR MTR MTRR MTX1 MUC1 MUC2 MUC5AC MUL1 MUTYH MYC MYLK3 MYNN MYO16 MYO1B MYOT MYRF MZF1 NAMPT NANOG NAT1 NAT2 NCAPG NCDN NCR1 NDRG1 NDRG2 NDST3 NDUFA1 NEK10 NELL1 NEURL1 NF1 NFATC1 NFE2L2 NFKB1 NHS NID1 NLGN4X NLRP8 NME1 NME2 NOD2 NODAL NOS1 NOTCH1 NOTCH4 NPAP1 NPBWR2 NQO1 NR0B1 NR1I2 NR3C2 NR4A2 NRAS NRCAM NT5C NTHL1 NTN1 NTNG1 NTRK1 NUSAP1 NXN OBSCN ODAM ODC1 OGG1 OLFM2 OMA1 OR1E2 OR1J2 OSBP OTOP2 OVGP1 P2RX7 P2RY14 PAIP2 PAK1 PAK6 PAN2 PANK4 PARP1 PARP8 PAX8 PBX4 PCDH11X PCNA PCNX1 PCSK2 PDCD1 PDCD4 PDGFD PDGFRL PDILT PDZRN4 PEG3 PER1 PEX5L PGM1 PHETA1 PHIP PIGO PIGU PIK3CA PIK3CB PIK3CD PIK3CG PIK3R5 PKHD1 PKM PKNOX1 PLA2G2A PLAU PLCH1 PLEKHG6 PLK1 PLPPR2 PMM2 PMP22 PMS2 PNKD POLD1 POLD3 POLDIP2 POLE POSTN POU2AF2 POU2AF3 POU5F1 POU5F1B PPARD PPARG PPM1E PPM1F PPOX PPP1R14A PPP1R21 PPP1R2C PPP2R1B PQBP1 PREX1 PREX2 PRG2 PRIMA1 PRKCB PRKCE PRKCZ PRKD1 PRKN PRNP PROM1 PROS1 PRPF31 PRPS1 PRSS1 PSG2 PSMA2 PSMC5 PSMD9 PTEN PTGS1 PTGS2 PTP4A3 PTPRD PTPRJ PTPRN2 PTPRS PTPRT PTPRU PTTG1 PUS10 PYCARD PZP QKI RAB38 RAB5C RAC1 RAD51 RAD51B RAD54B RAF1 RALGDS RALY RARB RASAL2 RASGRF2 RASL11A RASSF1 RASSF2 RBM10 RBP3 RCN1 REEP5 REG4 RELA RELCH RET RETREG3 REV3L RHEB RHPN2 RIC3 RIPOR3 RNF182 RNF19A RNF4 RNF43 RNGTT RNPEPL1 ROS1 RPAP1 RPL6 RPS6KB1 RRM2 RTEL1 RTKN2 RTN4 RUNX1T1 RUNX2 RUNX3 S100A4 SACS SALL3 SATB1 SATB2 SBF2 SCAF8 SCG5 SCN3B SCNN1B SCNN1G SCO2 SDCBP2 SDF4 SELENBP1 SELENOP SEPTIN9 SERPINB5 SERPINE1 SESN2 SETBP1 SETD4 SF3A1 SFRP1 SFRP2 SFRP4 SFRP5 SFXN1 SGSM3 SH2B3 SH3TC1 SHANK1 SHROOM2 SIGLEC7 SIRT1 SKIC2 SLC11A2 SLC12A5 SLC12A9 SLC19A1 SLC1A7 SLC22A15 SLC22A16 SLC22A3 SLC22A9 SLC25A26 SLC29A1 SLC2A1 SLC33A1 SLC44A4 SLC60A2 SLC66A2 SLC6A18 SLCO1A2 SLCO1B3 SLCO2A1 SLCO6A1 SMAD2 SMAD3 SMAD4 SMAD6 SMAD7 SMAD9 SMR3B SMTN SMUG1 SNAI1 SNRNP200 SNRPB2 SNX8 SOD2 SORL1 SOX17 SOX2 SOX9 SPACA7 SPAG17 SPARC SPHK1 SPIN3 SPNS3 SPP1 SPSB2 SPTBN2 SRC SRSF6 SST ST8SIA4 STAM STARD8 STAT1 STAT3 STK11 STK32C STRAP STS SULT2B1 SYMPK SYNE1 SYT9 TANC1 TBC1D9 TBX1 TBX22 TBX3 TCERG1L TCF3 TCF4 TCF7L2 TCN2 TCOF1 TDP2 TENM1 TERT TET2 TFEB TFEC TFF3 TFG TFPI2 TFRC TGFB1 TGFBR1 TGFBR2 TGM2 TIAM1 TICAM2 TIMP1 TIMP2 TIMP3 TK1 TLR2 TLR4 TLR9 TMBIM1 TMED7 TMED7-TICAM2 TMEM140 TMEM164 TMEM238L TMEM258 TMTC1 TNF TNFRSF9 TNFSF10 TNFSF13 TNKS TNNI3K TNS1 TNS3 TNS4 TOMM40L TOP1 TOX2 TP53 TP63 TP73 TPX2 TRAF3IP3 TRAP1 TRIM28 TRPC6 TRPM7 TSKS TSPEAR TTC22 TTLL10 TTLL3 TUBA1C TUBB2A TWIST1 TXN TXNRD1 TYMP TYMS UGT1A1 UGT1A7 UGT3A2 UHRF2 UMPS UNC13B UNG UQCRC2 USHBP1 UTP23 VDR VEGFA VEGFC VIM VPS13A VPS18 VRTN VSTM4 VTI1A VWA2 WAC WDR49 WIF1 WNK1 WNT16 WNT5A WNT8B WRN WWOX XAF1 XIAP XPC XRCC1 XRCC3 YAP1 ZBTB20 ZBTB8B ZDHHC2 ZDHHC7 ZEB1 ZEB2 ZFP36L2 ZHX2 ZKSCAN3 ZMIZ1 ZMYM4 ZNF155 ZNF217 ZNF232 ZNF292 ZNF385D ZNF43 ZNF432 ZNF442 ZNF471 ZNF480 ZNF540 ZNF560 ZNF569 ZNF572 ZNF624 ZNF804A ZNF827 ZNHIT1 ZNHIT6 ZNRD2 ZSCAN16 ZSCAN5A ZZZ3

Column: Table1.xlsx-Target_of_vitamin_D3-Targetnet_Criteria_for_screening_data_AUC_0_7_Probabilty_0_9
Caption: Click here for additional data file
Genes (5): HDAC8 HSD17B1 PTPN1 THRA THRB

Column: Table1.xlsx-The_target_after_de-duplication-ABL1
Caption: Click here for additional data file
Genes (219): ABO ACADM ACP3 ADAM17 ADAM33 ADH1B ADH1C ADH5 ADK AKR1B1 AKR1C1 AKR1C2 AKR1C3 AKT2 ALB ALDH2 AMD1 ANXA5 APOA2 AR AURKA BACE1 BCAT2 BCHE BCL2L1 BHMT BIRC7 BLVRB BMP2 CA1 CA2 CASP1 CASP3 CASP7 CBR1 CCNA2 CCNT1 CD1A CDK2 CDK6 CES1 CHEK1 CHIT1 CMA1 CRABP2 CSK CTNNA1 CTSB CTSF CTSK CTSS CYP2C8 CYP2C9 DCK DHFR DHODH DPEP1 DPP4 DUSP6 EGFR EIF4E ELANE EPHB4 EPHX2 ERBB4 ESR1 ESRRA ESRRG F10 F11 F2 F7 FABP3 FABP4 FABP5 FABP6 FABP7 FECH FGFR1 FGFR2 FKBP1A FKBP1B FKBP3 FNTA FOLH1 GART GC GCK GLO1 GM2A GRB2 GSK3B GSR GSTA1 GSTM1 GSTP1 GSTT2B HCK HDAC8 HMGCR HMOX1 HNF4G HNMT HSD11B1 HSD17B1 HSD17B11 HSP90AA1 HSP90AB1 HSPA8 IGF1 IGF1R IL2 INSR ITGAL ITK JAK2 JAK3 KDR KIF11 KIT LCK LCN2 LGALS3 LTA4H MAOA MAOB MAP2K1 MAPK1 MAPK10 MAPK14 MAPK8 MAPKAPK2 MDM2 MET MME MMP12 MMP13 MMP2 MMP3 MMP8 MMP9 MTAP MTHFD1 NQO1 NQO2 NR1H2 NR1H3 NR1H4 NR1I2 NR1I3 NR3C1 NR3C2 OAT PARP1 PCTP PDE3B PDE4B PDE4D PDE5A PDK2 PDPK1 PGF PGR PIK3CG PIK3R1 PIM1 PLA2G2A PNMT PPARA PPARD PPARG PPP1CC PPP5C PRKACA PRKCQ PROCR PSAP PTPN1 PTPN11 PYGL RARA RARB RARG RBP4 REN RFK RORA RXRA RXRB S100A9 SDS SEC14L2 SERPINA1 SETD7 SHBG SHMT1 SOD2 SORD SRC STS SULT1E1 SULT2A1 SULT2B1 SYK TEK TGFB2 TGFBR1 TGM3 THRA THRB TNNC1 TRAPPC3 TTPA TTR TYMS VDR WAS XIAP ZAP70
